Paper: PMC9435743
Source: Rummagene, which extracts columns of genes from supplementary tables. Genes are given as human symbols even where the study used another organism, and not in the table's order.

Column: supp_gr.276828.122_Supplemental_Table_S7.xlsx-S7-Supplemental_Table_S7_RetroCNV_confirmed_in_alternate_canid_genome_assemblies
Caption: Supplemental Material
Genes (142): ABITRAM, ADK, AK6, AMT, ANAPC15, ANKRD13C, APEX1, ARL6IP5, ATP6V1D, AUNIP, AURKA, AURKB, BECN1, BOD1, BOLA3, BRK1, CBX3, CDADC1, CDV3, CITED2, COX16, CPSF6, CPT2, CRTC3, CTSO, DCK, DCTN4, DDX18, DDX31, DHFR, DIDO1, DNAI4, DNAJC19, DPPA2, DPPA4, DTD2, EEF2, EI24, EIF1AX, EIF4B, EIF4E, ELOB, ESCO2, EWSR1, FARSB, FBXO22, G3BP1, GAP43, GGTA1, GLO1, GRSF1, GTF2E1, GTF2H5, HMGN1, HNRNPA3, HNRNPH1, HNRNPR, HSPD1, IDI1, KRT19, LZIC, MAPK6, MARCKSL1, MEAF6, MRPL45, NAP1L1, NDUFA3, NDUFV1, NELFE, NKIRAS2, NMT1, NRSN1, NSDHL, NUP54, OLA1, PAPSS1, PBDC1, PCNP, PDCD5, PIGP, PNRC1, PPHLN1, PPIL1, PPP2CA, PRDX3, PRELID3B, PREP, PRPF18, PRR3, PSMA1, PSMA3, PTBP1, PTMA, RAB2A, RAN, RBBP4, RBM11, REXO2, RND2, RPL10, RPL12, RPL13A, RPL28, RPL35A, RPL37A, RPL7A, RPL7L1, RPS21, RPS5, RRM2, RSL1D1, RWDD1, SBDS, SDAD1, SDCBP, SEPTIN2, SFXN4, SIX4, SNRPA, SNRPB, SNRPB2, SNU13, SOCS2, SPOUT1, STIP1, TAF10, TCEAL4, TMEM183A, TMEM38B, TOMM34, TOX4, TRAPPC6B, TRUB1, UBAP2, UBE2D1, UBXN2A, UROS, VASP, VDAC2, VIL1, VMA21, ZNF146

Column: supp_gr.276828.122_Supplemental_table_S6.xlsx-S6-Supplemental_Table_S6_RetroCNV_specific_SNVs
Caption: Supplemental Material
Genes (138): ABCD3, ACOT13, ACSL1, ADAD1, ADK, AIFM2, AP1G2, APEX1, ARHGEF9, ATF4, ATG4C, ATP6V1D, AURKB, BLOC1S5, CACUL1, CAPRIN1, CCNG1, CCNJ, CHCHD4, CHORDC1, CIAPIN1, CLOCK, CLRN2, CNBP, COIL, COPS3, COX18, CPT2, CSDE1, CTNNA1, DCAF15, DDX18, DDX21, DET1, DNAJB1, DNAJC24, DND1, DPY30, EIF2B2, EIF2S3, FAM91A1, FARSB, FTO, G3BP1, G6PD, GAP43, GLO1, GLRX3, GOSR1, GPBP1, GPX1, GRPEL2, GSTK1, GTF2E1, GTF3A, GTPBP4, H1-8, HMGB1, HMGN1, HNRNPDL, HOMEZ, IMPACT, KNSTRN, LAPTM4B, LSM12, LTN1, LXN, MAPK3, MAPK6, MEAF6, MEX3C, MINPP1, MRPL45, MRPL53, MZT2B, NAB1, NARS1, NBN, NCOA5, NDUFAF4, NDUFV3, NMT1, OLA1, PACC1, PAPSS1, PAWR, PCID2, PCNP, PES1, PNP, PNPLA8, PPHLN1, PRDX3, PRR32, PSMB5, PTBP1, PTP4A1, RCC1, RNFT1, RPL10, RPL13A, RPS5, RRAS2, RUFY3, SBDS, SDCBP, SF3B4, SFXN4, SGPP1, SH3BP5, SIX4, SLC30A5, SLC35G1, SNRPA, SNX5, SOCS2, SPOUT1, SVIP, TAX1BP3, TBC1D5, TEAD4, TEX2, TFB2M, TGM2, THAP12, TMEM183A, TMEM216, TMEM38B, TPI1, TRIM6, UBAP2, VASP, WWC2, XBP1, XRCC1, YWHAQ, ZBED4, ZNF70

Column: supp_gr.276828.122_Supplemental_Table_S15.xlsx-S14-Supplemental_Table_S15_List_of_5_and_3_junction_sequences_for_the_retroCNV_insertions_resolved_using_TEBreak; supp_gr.276828.122_Supplemental_Table_S2.xlsx-S2-Supplemental_Table_S2_Non-reference_retroCNV
Caption: Supplemental Material
Genes (1097): AAGAB, AASDHPPT, ABCD3, ABCF2, ABCG2, ABHD12, ABHD17A, ABHD18, ABITRAM, ABRACL, ACBD5, ACOT13, ACSL1, ACTB, ACTG1, ACTR2, ACTR3, ADA, ADAD1, ADH4, ADK, ADSS2, AIDA, AIFM2, AK6, ALDH18A1, ALDH7A1, ALDOA, ALKBH7, ALYREF, AMD1, AMT, AMZ2, ANAPC15, ANAPC16, ANXA2, ANXA7, AP1AR, AP1G2, AP1S2, AP2B1, AP2M1, AP4S1, APEX1, ARF1, ARF3, ARHGAP5, ARHGEF9, ARL14EP, ARL2, ARL2BP, ARL8B, ARMC10, ARMCX2, ARPC1A, ARPC1B, ARPC5, ARPC5L, ARPIN, ARPP19, ASF1A, ATF1, ATF2, ATF4, ATF6B, ATG4C, ATG5, ATIC, ATMIN, ATOX1, ATP1B3, ATP5MC1, ATP5MK, ATP5PO, ATP6AP2, ATP6V0C, ATP6V1B2, ATP6V1D, ATP6V1E1, ATP6V1F, ATP9B, ATXN10, ATXN3, AUNIP, AURKA, AURKB, BABAM1, BACH1, BAIAP2, BARD1, BCAP29, BCL10, BCL2L12, BECN1, BLOC1S5, BMI1, BNIP3, BNIP3L, BOD1, BOLA3, BRCC3, BRK1, BTF3L4, BTRC, BUB1, C4BPA, CAB39, CACUL1, CACYBP, CAP1, CAPNS1, CAPRIN1, CAPZA1, CARD19, CARS2, CASP3, CBX1, CBX3, CCNA2, CCND2, CCNG1, CCNI, CCNJ, CCNK, CCNY, CCT2, CCT4, CCT5, CCT6A, CCT7, CCT8, CD164, CDADC1, CDC123, CDC20, CDC34, CDC50A, CDCA3, CDK4, CDK5, CDKL4, CDV3, CENPU, CEP57, CFAP20, CFAP263, CGGBP1, CHCHD1, CHCHD2, CHCHD4, CHMP2B, CHMP4B, CHORDC1, CHTOP, CHURC1, CIAO2A, CIAPIN1, CITED2, CKAP2, CKB, CKS1B, CLIC1, CLNS1A, CLOCK, CLPB, CLPX, CLRN2, CLTC, CMPK1, CNBP, CNIH1, CNN3, CNOT10, CNOT7, CNOT8, COA5, COBLL1, COIL, COL25A1, COMMD7, COPB2, COPS3, COPS5, COPS6, COPS7B, COQ2, COQ4, COQ5, COX14, COX16, COX18, COX4I1, CPSF6, CPT2, CREM, CRK, CRPPA, CSDE1, CSNK1A1, CSNK2A1, CSNK2B, CSTF1, CTDNEP1, CTNNA1, CTNNBL1, CTSO, CUL1, CUL4A, CUL5, CWC22, CWF19L2, CYB5A, CYCS, DBF4, DBI, DBT, DCAF13, DCAF15, DCK, DCP2, DCPH1, DCTN4, DCTN6, DCTPP1, DCUN1D1, DCUN1D2, DDA1, DDIT4, DDX18, DDX20, DDX21, DDX31, DDX3X, DDX43, DDX50, DDX6, DECR1, DENND10, DENR, DET1, DHFR, DIDO1, DLD, DNAI4, DNAJB1, DNAJC14, DNAJC15, DNAJC17, DNAJC19, DNAJC24, DNAJC8, DND1, DNMT3A, DNPH1, DPF2, DPH3, DPH6, DPM1, DPPA2, DPPA4, DPY30, DSTN, DTD1, DTD2, DUSP14, DUT, EAPP, EBAG9, ECHDC1, ECI2, EDF1, EEF1E1, EEF2, EI24, EIF1, EIF1AX, EIF2AK1, EIF2AK2, EIF2B2, EIF2B3, EIF2D, EIF2S3, EIF3F, EIF3I, EIF3J, EIF3K, EIF3L, EIF4A1, EIF4B, EIF4E, EIF4H, ELAVL4, ELK1, ELOC, ELOF1, EMC4, EMC6, EMC9, ENAH, ENO1, ENO3, ENOPH1, ENPP3, ENSA, EPHA8, EPSTI1, ERG28, ERH, ERLEC1, ESCO2, ESD, ESR1, EWSR1, EXOC6, EXOSC1, FAABTP, FAM133B, FAM151B, FAM168B, FAM32A, FAM91A1, FAN1, FAR2, FARSB, FASTKD5, FBLIM1, FBXL5, FBXO22, FDPS, FDX1, FEZ1, FGF4, FKBP3, FKBP4, FKBP5, FKBP7, FKTN, FTO, FUNDC2, FUS, FXR1, G3BP1, G6PD, GABARAP, GALNT1, GALT, GAP43, GAPDH, GAR1, GATAD1, GCAT, GCSH, GGTA1, GHITM, GLO1, GLRX3, GLT8D1, GLUD1, GLUL, GMDS, GMFB, GNAS, GNB4, GNPDA1, GNPDA2, GNPNAT1, GOLGA5, GOLGA7, GON7, GOSR1, GOT2, GPBP1, GPI, GPM6B, GPN3, GPRASP3, GPX1, GPX2, GRPEL2, GRSF1, GSKIP, GSR, GSTK1, GTF2A2, GTF2E1, GTF3A, GTF3C6, GTPBP4, GUCY1A1, GULP1, H1-8, H2AZ1, HADHA, HDAC1, HDGFL3, HIBADH, HIBCH, HIGD1A, HIKESHI, HINT1, HIPK3, HMG20A, HMGB1, HMGB2, HMGB3, HMGN1, HMGN3, HMMR, HNRNPA3, HNRNPC, HNRNPDL, HNRNPH1, HNRNPK, HNRNPM, HNRNPR, HNRNPU, HOMEZ, HOOK3, HSBP1, HSDL2, HSP90AB1, HSPD1, HSPH1, HYCC1, HYPK, ICA1, IDH1, IDH2, IDH3B, IDI1, IER3IP1, IFRD1, IGBP1, IGF2BP1, IGF2BP2, IGFBP2, IKZF5, ILF3, IMMP1L, IMMT, IMPACT, INA, ING5, INIP, INTS14, INTS2, INTS6, IQCB1, IRAK2, ISOC1, ISOC2, ITCH, ITSN1, JPT2, KAT7, KCTD5, KHDC3L, KHDRBS1, KIF15, KIF23, KIF2A, KLC3, KLHDC3, KNOP1, KNSTRN, KPTN, KRR1, KRT18, KRT19, LACTB2, LAPTM4B, LARP7, LDHA, LGALS3, LIMS1, LLPH, LPCAT3, LRR1, LRRC40, LRRC41, LRRC49, LSM12, LSM14A, LSM14B, LSM2, LSM5, LTN1, LXN, LYRM7, LZIC, LZTFL1, M6PR, MAD2L1, MALSU1, MAP2K4, MAP4, MAP7D3, MAPK3, MAPK6, MAPRE2, MARCKS, MARCKSL1, MAX, MBTD1, MCFD2, MCL1, MCTS1, MCUR1, MDH1, MDM2, MEAF6, MED11, MED19, MED24, MED4, MED6, MED7, MEMO1, MESD, MEST, METAP2, METTL15, MEX3C, MGME1, MINDY1, MINPP1, MLF1, MMAA, MORF4L1, MPHOSPH6, MPV17, MRM3, MRPL11, MRPL15, MRPL30, MRPL35, MRPL42, MRPL43, MRPL45, MRPL48, MRPL53, MRPL57, MRPL58, MRPS16, MRPS22, MRPS26, MRPS27, MRPS31, MRS2, MRTO4, MSANTD2, MTARC2, MTFR1, MTFR1L, MTFR2, MTHFD1, MTPAP, MVB12A, MYL12B, MYL9, MZT1, MZT2B, NAA20, NAA60, NAB1, NAF1, NAMPT, NAP1L1, NARS1, NBN, NCK2, NCOA5, NDFIP1, NDST3, NDUFA1, NDUFA3, NDUFAF4, NDUFB11, NDUFB4, NDUFV1, NDUFV2, NDUFV3, NECAP2, NEDD4L, NEK7, NELFE, NET1, NFU1, NGRN, NHEJ1, NIP7, NIPA2, NIPAL2, NIPSNAP1, NIT2, NKIRAS2, NKX1-2, NME1, NMRK1, NMT1, NNAT, NOL12, NOL4L, NOP10, NOP53, NOP58, NOX4, NR2F6, NR6A1, NRSN1, NSDHL, NSMCE1, NSUN6, NT5DC2, NUBP1, NUCLEOLIN, NUDCD1, NUDT12, NUFIP2, NUP42, NUP54, NUS1, NUSAP1, OARD1, OAS2, OAT, OCIAD1, OLA1, ORMDL1, OST4, OTUD6B, OXCT1, OXR1, PA2G4, PABPN1, PACC1, PACS2, PAPSS1, PARD3, PAWR, PBDC1, PBK, PBX2, PCID2, PCMT1, PCNP, PCTP, PDCD5, PDCL3, PDE3B, PDE8A, PDF, PDHB, PDLIM1, PDXP, PDZD11, PEBP1, PES1, PEX19, PFDN5, PFDN6, PFN1, PGM1, PGRMC1, PGRMC2, PHB1, PICALM, PIGP, PIGY, PINX1, PIP4P2, PITPNB, PKIB, PKM, PLA2G4A, PLAGL1, PLG, PLK1, PLS1, PNP, PNPLA8, PNRC1, POLR1D, POLR1E, POLR2D, POLR2J, POLR3D, POLR3F, PPA1, PPHLN1, PPIL1, PPP1R2, PPP2CA, PPP2CB, PPP2R5A, PPP2R5E, PRDM14, PRDX1, PRDX3, PRDX6, PRELID3B, PREP, PREPL, PRKAG2, PRKG2, PRKRA, PRPF18, PRPF38A, PRPS2, PRR3, PRR32, PSENEN, PSIP1, PSMA1, PSMA3, PSMA6, PSMB3, PSMB5, PSMC3, PSMC5, PSMD6, PSME2, PSPC1, PTBP1, PTGES3, PTGR2, PTMA, PTP4A1, PTS, PTTG1, PUM3, PXK, PYM1, QTRT2, RAB10, RAB11A, RAB18, RAB1B, RAB28, RAB2A, RAB2B, RAB3A, RAB3IP, RAB4A, RABL3, RAC1, RACK1, RAD17, RAD51AP1, RAN, RARS1, RASGEF1B, RASGRP4, RASSF3, RBBP4, RBM11, RBM17, RBMS1, RBMS2, RBP7, RCBTB2, RCC1, RCHY1, RDH10, REST, RETREG3, REXO2, RFK, RFTN2, RGN, RHEB, RHOA, RHOU, RIOK2, RNASEH1, RND2, RNF114, RNF138, RNF168, RNF2, RNF7, RNFT1, RNH1, RNPS1, RPA1, RPF2, RPL10, RPL11, RPL12, RPL13A, RPL14, RPL15, RPL18, RPL24, RPL27, RPL28, RPL3, RPL30, RPL35, RPL35A, RPL36, RPL37A, RPL5, RPL6, RPL7, RPL7A, RPL7L1, RPL8, RPL9, RPLP0, RPLP1, RPLP2, RPP30, RPRD1B, RPS13, RPS14, RPS15, RPS16, RPS18, RPS20, RPS21, RPS25, RPS26, RPS27, RPS27A, RPS3, RPS4X, RPS5, RPS7, RPS8, RPS9, RPUSD3, RRAS2, RRM2, RRP15, RRP7A, RSL24D1, RTCA, RTCB, RTRAF, RUFY3, RUVBL2, RWDD1, RWDD2B, RWDD4, RYK, S100A6, S100P, SALL4, SAR1B, SARNP, SBDS, SCAF11, SCAMP1, SCAMP3, SDAD1, SDCBP, SDHAF4, SDHB, SDHD, SEC13, SEC61G, SELENOF, SEPHS1, SEPTIN2, SERTAD4, SET, SF3B4, SFPQ, SFXN4, SGPP1, SH3BP5, SH3KBP1, SH3YL1, SHISA6, SIRAL1, SIRAL2, SIRT5, SIX4, SKIC8, SLC11A2, SLC17A2, SLC18B1, SLC25A12, SLC25A13, SLC25A44, SLC25A6, SLC26A7, SLC30A5, SLC35G1, SLC38A1, SLC39A1, SLC41A2, SLC46A3, SLC71A2, SLC9B1, SLIRP, SMAD4, SMIM20, SMIM7, SMIM8, SNRPA, SNRPB, SNRPB2, SNRPD2, SNRPE, SNU13, SNW1, SNX18, SNX2, SNX3, SNX5, SNX7, SOCS2, SOD1, SOD2, SPAG16, SPAG7, SPATA24, SPCS2, SPOUT1, SPRYD7, SRP14, SRPK1, SRRM1, SRSF10, SRSF2, SRSF3, SRSF6, SS18L2, SSBP2, SSR1, SSRP1, STARD7, STIM2, STIP1, STK11, STK26, SUCLG1, SUMO1, SUMO2, SVIP, SWAP70, SZRD1, TADA1, TAF10, TAF1D, TAF2, TAX1BP3, TBC1D5, TBCA, TCEAL8, TDG, TEAD4, TEN1, TEX2, TFB2M, TGM2, THAP10, THAP12, THAP2, THEM4, THOC1, THOC7, THUMPD3, TIMM50, TKT, TM2D1, TMA16, TMED10, TMEM126A, TMEM132B, TMEM167A, TMEM167B, TMEM183A, TMEM216, TMEM230, TMEM242, TMEM243, TMEM265, TMEM35A, TMEM38B, TMOD3, TMPO, TMX1, TNFAIP8, TOMM20, TOMM34, TOMM5, TPD52L2, TPI1, TPT1, TRAPPC6B, TRDMT1, TRIM6, TRIM60, TRIP6, TRMT1, TRMT10A, TRMT112, TRMT6, TROAP, TRUB1, TSACC, TSNAX, TTC1, TTC14, TTC33, TTC4, TTLL11, TUBB, TUBGCP2, TUFM, TWF1, U2AF1, U2SURP, UBA1, UBA52, UBAP2, UBE2A, UBE2C, UBE2D1, UBE2E1, UBE2F, UBE2Q1, UBE2R2, UBE2V2, UBFD1, UBL3, UBXN2A, UGP2, UHMK1, UNG, UQCC2, UQCR10, UROD, UROS, USP38, UTP11, VAMP5, VAPA, VASP, VBP1, VDAC1, VDAC2, VDAC3, VIL1, VMA21, VOPP1, VPS29, VPS36, VPS37A, VSTM2A, VTI1B, WARS1, WBP2, WIPI2, WSB1, WTAP, WWC2, WWOX, XBP1, XPO7, XRCC1, XRCC6, YBX3, YTHDF1, YTHDF2, YWHAE, YWHAQ, YWHAZ, ZBED4, ZBTB35, ZBTB9, ZCCHC10, ZCCHC17, ZCCHC4, ZCRB1, ZDHHC15, ZDHHC5, ZFAND1, ZFAND6, ZFP2, ZFP36L2, ZFR, ZMYND8, ZNF142, ZNF146, ZNF296, ZNF639, ZNF667, ZNF70, ZNRF2, ZRANB2, ZRSR2, ZSWIM1, ZZZ3

Column: supp_gr.276828.122_Supplemental_Table_S3.xlsx-S3-Supplemental_Table_S3_RetroCNV_parent_genes_with_no_insertion_site_identified
Caption: Supplemental Material
Genes (113): AAK1, ACTN2, ADNP2, ANKRD37, ARL1, ATP2C1, AVL9, BBS4, BCLAF1, CALB1, CAPN5, CCNC, CETN3, CHPT1, CLCC1, CLIP3, CNPY2, CPS1, CRTC3, DCTN3, DIS3L2, DOK6, DTWD2, DUS1L, EIF3G, FERMT1, FUCA1, FUT2, FXYD1, GABARAPL1, GABARAPL2, GALNT11, GRK3, GTF2H5, HELZ, HGD, INTS12, ISCU, KARS1, KATNBL1, KCMF1, KCTD3, KDELR1, KEAP1, KLHL5, KPNB1, LACTB, LAPTM5, LITAF, MAPK9, MED14, MITF, MKRN2OS, MRRF, MTCH2, MTHFD2, NDE1, NDUFA2, NME2, NME7, NT5DC1, PARK7, PDIA6, PHB2, PI4K2B, PITHD1, PPP1CC, PPP1R12A, PPP2CB, PPP4R2, PSMB6, PTEN, PTP4A2, PUDP, QKI, RAB38, RGS17, RHNO1, RO60, RPIA, SELENOT, SEPTIN7, SEPTIN8, SF3A2, SLC30A9, SPIB, STARD5, STAU2, STK16, SULT1C4, SYAP1, SYT14, TARS1, TBK1, TBL1X, TCP1, TKTL1, TLK2, TMEM107, TSEN15, TXNDC12, UBE2D3, UCHL1, ULK2, UNC50, USP12, USP5, VCF1, VPS4A, YEATS4, ZFAND5, ZNF182, ZNF287

Column: supp_gr.276828.122_Supplemental_Table_S11.xlsx-S10-Unnamed_3
Caption: Supplemental Material
Genes (40): AFP, ANGEL1, ANGEL2, ANK1, ARHGAP24, CA10, CA2, COL12A1, CRY1, CRYL1, DLG2, DYNC1I1, EAF1, FANCM, GPR107, HTR2A, IGHMBP2, KCNIP3, KIAA1549L, MMRN1, MYRIP, NEK1, NELL1, NIPA1, PIP5K1B, RASAL2, RELN, ROBO1, RPS6KA5, SCD5, SERAC1, SHROOM4, SLC13A3, SLC22A2, SLC39A9, SLC4A7, TLR1, UNC93A, WWP2, XXYLT1

Column: supp_gr.276828.122_Supplemental_Table_S4.xlsx-S4-Supplemental_Table_S4_Reference_retroCNV
Caption: Supplemental Material
Genes (55): ACTB, ADH5, AKR1A1, AKR1B1, CNIH1, CRYZ, CTSL, DCTN2, DEK, DNAJA1, DYNLT3, EIF3I, EWSR1, FTH1, FTL, FYTTD1, GPI, GSTP1, HNRNPA1, HSDL2, LSM4, MAX, MCMBP, MGST3, NSA2, PFDN1, PFDN5, RAN, RBMX, RER1, RPAP2, RPL10A, RPL14, RPL18A, RPL27A, RPL6, RPL7, RPLP0, RPS10, RPS2, RPS20, RPS3A, RPS6, RPSA, RWDD4, SF3A3, SNAP23, SNRPG, SRP19, SSBP1, ST13, TMBIM6, TSR1, UBA52, UBE2V1

Column: supp_gr.276828.122_Supplemental_Table_S4.xlsx-S4-Unnamed_7
Caption: Supplemental Material
Genes (20): DENND4C, IFT25, KIAA0825, MAPRE3, NCOA3, PPP1R36, QDPR, RBMS2, RGS6, RNF180, SNCAIP, SPINK8, SUSD5, TFB2M, TMEM117, TNFRSF19, TTC28, UNC93A, USP11, ZFYVE9

Column: supp_gr.276828.122_Supplemental_Table_S12.xlsx-S11-Unnamed_15
Caption: Supplemental Material
Genes (41): ACOXL, AFG1L, AFP, B4GALT4, C5AR1, CAMTA1, CAPNS1, CCDC138, CHRNA7, CLRN1, CPD, DISC1, DST, EAF1, ENTPD1, GRIK2, GSTCD, GULP1, HDAC8, HPS1, IFT74, IQCM, ITGAM, KCNIP3, LMNTD1, MIPOL1, MLANA, MPPE1, N4BP2, NEBL, NELL1, PRKCE, PUS10, RALYL, RASAL2, RBKS, RNF111, SERAC1, TANC2, TTC3, XXYLT1

Column: supp_gr.276828.122_Supplemental_Table_S8.xlsx-S8-Supplemental_Table_S8_RetroCNV_confirmed_in_pacbio_data
Caption: Supplemental Material
Genes (138): ABITRAM, ADK, AK6, AMT, ANAPC15, ANKRD13C, APEX1, ARL6IP5, ATP6V1D, AUNIP, AURKA, AURKB, BECN1, BOD1, BOLA3, BRK1, CBX3, CDADC1, CDV3, CITED2, COX16, CPSF6, CPT2, CTSO, DCK, DCTN4, DDX18, DDX31, DHFR, DIDO1, DNAI4, DNAJC19, DPPA2, DPPA4, DTD2, EEF2, EI24, EIF1AX, EIF4B, EIF4E, ESCO2, EWSR1, FARSB, FBXO22, G3BP1, GAP43, GGTA1, GLO1, GTF2E1, GTF2H5, HMGN1, HNRNPA3, HNRNPH1, HNRNPR, HSPD1, IDI1, KRT19, LZIC, MAPK6, MARCKSL1, MEAF6, MRPL45, NAP1L1, NDUFA3, NDUFV1, NELFE, NKIRAS2, NMT1, NRSN1, NSDHL, NUP54, OLA1, PAPSS1, PBDC1, PCNP, PDCD5, PIGP, PNRC1, PPHLN1, PPIL1, PPP2CA, PRDX3, PRELID3B, PREP, PRPF18, PRR3, PSMA1, PSMA3, PTBP1, PTMA, RAN, RBBP4, RBM11, REXO2, RND2, RPL10, RPL12, RPL13A, RPL28, RPL35A, RPL37A, RPL7A, RPL7L1, RPS21, RPS5, RRM2, RSL1D1, RWDD1, SBDS, SDAD1, SDCBP, SEPTIN2, SFXN4, SIX4, SNRPA, SNRPB, SNRPB2, SNU13, SOCS2, SPOUT1, STIP1, TAF10, TCEAL4, TMEM183A, TMEM38B, TOMM34, TOX4, TRAPPC6B, TRUB1, UBAP2, UBE2D1, UBXN2A, UROS, VASP, VDAC2, VIL1, VMA21, ZNF146

Column: supp_gr.276828.122_Supplemental_Table_S2.xlsx-S2-Unnamed_10
Caption: Supplemental Material
Genes (747): A2ML1, AAR2, ABCA12, ABCB1, ABCC4, ABCD2, ACACB, ACADM, ACER3, ACOT6, ACOXL, ADAM21, ADAM22, ADAMTS6, ADAMTSL1, ADCK1, ADD3, ADGRG7, ADGRV1, AFF3, AFG1L, AFP, AGBL1, AGBL4, AGMAT, AGPS, AGXT2, AKAP10, ALOX15, ANAPC1, ANGEL1, ANGEL2, ANK1, ANK2, ANK3, ANKH, ANKRD37, ANKRD55, ANKS1B, ANO6, ANXA5, AP3B1, APOOL, APP, ARFGEF1, ARHGAP20, ARHGAP24, ARHGEF10L, ARHGEF33, ARL5B, ASAH1, ASB13, ASCC3, ASH2L, ASPA, ASTN2, ATG14, ATG4C, ATP6V0A4, ATRX, AUNIP, AZIN2, B3GALNT2, B3GALT1, B4GALT4, BACH2, BANK1, BAZ1B, BAZ2B, BBS5, BBS9, BCAR3, BOD1L1, BRD10, BRINP3, BTBD8, BTBD9, BUB3, C1QTNF7, C5AR1, C5AR2, C6, CA10, CA2, CACNA1C, CACUL1, CADM2, CALN1, CAMKMT, CAMTA1, CAPNS1, CCBE1, CCDC126, CCDC136, CCDC138, CCDC14, CCDC158, CCDC178, CCDC3, CCDC32, CCK, CCSER1, CCSER2, CD2AP, CD96, CDC14B, CDC27, CDC42SE2, CDH12, CDH13, CDH20, CDK15, CDK6, CDO1, CEP112, CEP41, CEP63, CFAP221, CFAP299, CFAP43, CHL1, CHN2, CHRM3, CHRNA7, CHST9, CLDN10, CLIP1, CLNS1A, CLRN1, CLSTN1, CLVS2, CLYBL, CMTR2, CNNM2, CNTNAP2, CNTNAP5, COL12A1, COL14A1, COL24A1, COLGALT2, COPB1, COX7B2, CPD, CPN1, CPVL, CRY1, CRYBG1, CRYL1, CSNK1G1, CTIF, CUX1, CUZD1, CYLC1, CYRIB, DACH2, DAPP1, DCUN1D2, DEFB127, DEUP1, DGKB, DGKH, DGLUCY, DHX30, DISC1, DKK3, DLG1, DLG2, DLGAP1, DLX6, DMAP1, DNA2, DNAH10, DNAH14, DNAH6, DNAH8, DNAJC4, DNAJC6, DOCK3, DPP10, DPP4, DPYD, DST, DTNA, DUSP16, DUSP3, DUSP4, DYNC1I1, DYNC2LI1, DYNLT5, EAF1, EBF2, ECD, ECHDC1, EFCAB13, EFCAB5, EFTUD2, EIF3H, ELL2, ELMO1, ELMO2, ELP4, ENOX1, ENTPD1, EPB41L4B, EPHA6, EPSTI1, ERC1, ERCC6L2, ERI3, ERICH2, ERO1B, ERP29, ESCO2, ESYT2, ETF1, ETV6, EXOC6B, EXTL2, EXTL3, EZH2, F13B, FAF1, FAM199X, FAM227A, FAM227B, FANCC, FANCM, FAR2, FARS2, FASLG, FBXO42, FBXW4, FKBP5, FMO3, FNDC1, FNIP1, FOCAD, FREM1, FRMD4A, FRMD5, FRYL, FSD2, FSIP1, FSTL4, FUNDC2, FXYD5, FYB1, FYB2, GABRG3, GALC, GALK2, GALNT13, GALNTL5, GALR1, GAP43, GAREM1, GARNL3, GDPD4, GFRA2, GLG1, GLIS3, GNA14, GNB1, GNG2, GPC5, GPC6, GPD2, GPM6A, GPR107, GPR158, GRAMD1C, GRID1, GRID2, GRIK2, GRIN2A, GRM7, GRM8, GSG1L, GSTCD, GTF2E2, GTF2F2, GTF3A, GUCY1A2, GULP1, HADH, HDAC8, HDHD2, HECW1, HELZ, HERC6, HGSNAT, HIGD1C, HIPK1, HMCN1, HMCN2, HPGDS, HPS1, HPSE2, HSD17B2, HTR2A, HTR4, HUWE1, HYCC1, IDE, IFT74, IGF2BP3, IGFBP7, IGHMBP2, IKZF2, IL1RAPL1, IL31RA, ILRUN, IQCM, IQSEC2, ITGA6, ITGAM, ITGAV, ITPR1, JDP2, JMY, KANSL1L, KAT14, KCNH1, KCNIP1, KCNIP3, KCNIP4, KCNK10, KCNK15, KCNQ5, KCTD8, KDM6A, KHDRBS2, KIAA1549L, KLHL3, KLK4, KLRG1, KTN1, LCOR, LEKR1, LHCGR, LHPP, LINGO2, LIPI, LMBRD1, LMNTD1, LPGAT1, LRCH1, LRP1B, LRRC36, LRRIQ1, LSAMP, LSM14A, MACF1, MACROD1, MACROD2, MAGI2, MAK, MALRD1, MAN1C1, MAP2K3, MAP3K20, MAP3K5, MAP7, MAPK8, MAPRE2, MB, MCUB, MDGA2, METTL8, MFN1, MGAT5, MICU1, MINDY3, MIPOL1, MLANA, MLLT3, MMP3, MMRN1, MOB2, MPDZ, MPPE1, MPPED2, MROH8, MSANTD3-TMEFF1, MSRA, MTA3, MTCL2, MTIF2, MTMR4, MYCT1, MYO5A, MYRIP, N4BP2, NAALADL2, NCAPD3, NCKAP1, NCOA7, NCSTN, NDUFS1, NDUFS4, NEBL, NECAP1, NEK1, NEK5, NELFCD, NELL1, NGFR, NHSL1, NIBAN1, NIPA1, NKAIN2, NLRP14, NMBR, NMU, NOC3L, NOL4, NOP10, NOXA1, NR2E3, NR3C2, NRG1, NRP2, NRXN1, NT5C2, NT5E, NTMT2, NTN1, NUBPL, NUDT7, OAS3, ODF4, OR10J5, OR11H4, OSCP1, OVGP1, PAK5, PAMR1, PAN3, PARD3, PARL, PARP8, PATJ, PC, PCDH15, PCDH7, PCDH9, PCDHGA1, PDE4B, PDE8A, PDLIM5, PDSS2, PDZD2, PDZRN3, PEA15, PEX1, PGBD2, PHACTR1, PIBF1, PIK3C3, PINX1, PIP4K2A, PIP5K1B, PITPNM2, PKD2, PKIG, PKN2, PLA2G6, PLCB1, PLCE1, PLCL2, PLCZ1, PLEKHA7, PLEKHG3, PLEKHH2, PLEKHM3, PLXND1, PMFBP1, POU6F2, PPFIA2, PPM1H, PPM1L, PPP2R2B, PPP2R3A, PPP2R5C, PPP3CA, PPP3CC, PPP3R1, PPP4R2, PPT1, PRDM5, PRICKLE1, PRKCE, PRKDC, PRMT8, PROCR, PROM1, PSD3, PSMD11, PSMD12, PTK7, PTN, PTPRT, PUS10, PXDNL, RAB11FIP1, RAB30, RAB39B, RAB3GAP1, RAB7A, RABGAP1L, RABGEF1, RAD51AP1, RAD51B, RADIL, RALYL, RASA2, RASA3, RASAL2, RASGEF1B, RASSF3, RBFA, RBKS, RBM20, RBMS2, RBMS3, RBPMS, RCC1L, RCOR1, RDH11, RELN, RERE, RERG, RFC2, RFX7, RGS6, RGS7, RHBDL2, RIMKLB, RIMS2, RIPOR2, RNF111, RNF145, RNF180, RNGTT, ROBO1, ROBO2, ROR1, RPS6KA5, RPS6KA6, RPS6KC1, RSAD1, RSF1, RTCA, RTTN, RUFY1, RUNX2, SAMHD1, SCAMP1, SCARB2, SCD5, SCN11A, SDCCAG8, SEC24B, SEC61A2, SERAC1, SFPQ, SGCD, SGMS2, SGSM1, SH3GL1, SHROOM3, SHROOM4, SIL1, SKAP2, SLC12A3, SLC13A3, SLC16A1, SLC16A10, SLC1A1, SLC22A14, SLC22A2, SLC24A3, SLC25A21, SLC28A3, SLC2A13, SLC31A1, SLC35F5, SLC39A6, SLC39A9, SLC4A7, SLC5A11, SLC7A7, SLC9A9, SLC9B1, SLC9C2, SLCO5A1, SLFN5, SLK, SLMAP, SLX4IP, SMAD2, SMAD4, SMARCA4, SMC2, SMIM13, SMUG1, SMYD3, SNRNP200, SNX10, SOSTDC1, SOX5, SOX6, SP1, SPAG16, SPATA17, SPECC1L, SPG11, SPRED2, SREK1, SSTR1, ST3GAL3, ST6GALNAC3, ST6GALNAC5, ST8SIA5, STK3, STK36, STRN3, SULT1C3, SUPT3H, SUSD1, SUSD5, SYNE2, SYNJ2BP, SYNPO2, SYNPR, SYT1, TAF1B, TAFA4, TANC2, TANGO6, TANK, TAOK3, TBC1D1, TBC1D8, TBCK, TBX5, TBXAS1, TCEA1, TECTA, TEN1, TENM2, TENM4, TENT2, TET1, TET2, THAP8, TJP2, TLE4, TLR1, TMC1, TMC7, TMCO1, TMEM117, TMEM120B, TMEM132B, TMEM132D, TMEM135, TMEM175, TMEM232, TMPRSS11E, TMPRSS7, TMTC1, TNFSF10, TNIK, TNKS, TOPAZ1, TP53BP1, TPST1, TRANK1, TRERF1, TRIM66, TRMT10A, TRPV1, TSHZ2, TSN, TTC14, TTC19, TTC23L, TTC3, TTC33, TTC39B, TTLL6, TTN, TTR, TUT4, TXNDC16, TXNL1, UBASH3B, UBE2J1, UBE4B, UBR2, UBXN4, UCHL3, UGT2A1, UHRF2, USP14, USP25, USP32, USP54, VAMP3, VAX1, VKORC1L1, VPS37B, VPS45, VPS50, VPS53, VWA3B, WDFY3, WDR7, WDR70, WFDC8, WIZ, WWP2, XPR1, XRCC4, XXYLT1, YES1, ZBBX, ZBTB8A, ZC3H13, ZDBF2, ZFAND3, ZFP82, ZGRF1, ZMYND8, ZNF143, ZNF197, ZNF283, ZNF346, ZNF367, ZNF383, ZNF396, ZNF580, ZNF592, ZNF608, ZNF615, ZNF706
